Paper: PMC5006166 (part 7 of 26)
Source: Rummagene, which extracts columns of genes from supplementary tables. Genes are given as human symbols even where the study used another organism, and not in the table's order.

Column: srep32404-s2.csv--gene_8
Caption: Supplementary Information
Genes (2252): AADAC, ABCA1, ABCA12, ABCA13, ABCA4, ABCA7, ABCB11, ABCC1, ABCC5, ABCC6, ABCC9, ABCF1, ABCF2, ABCG2, ABHD16A, ABHD17C, ABI3BP, ABLIM3, ABO, ABRAXAS2, ABTB2, ACAD11, ACAN, ACBD6, ACKR1, ACO1, ACOT9, ACOXL, ACSF3, ACSM1, ACSS1, ACTG1, ACTN4, ACVR1, ADA2, ADAD1, ADAM10, ADAM19, ADAM22, ADAM23, ADAM28, ADAM32, ADAMTS17, ADAMTS18, ADAMTS5, ADAMTS6, ADAMTS9, ADAMTSL3, ADCY10, ADCY3, ADCY8, ADCY9, ADD2, ADGRA3, ADGRD1, ADGRE1, ADGRF1, ADGRF5, ADGRG6, ADGRL2, ADGRL3, ADPRS, ADRA1B, ADRA1D, AFAP1, AFF1, AFF3, AFG2B, AGBL1, AGBL3, AGER, AGPAT1, AGTR1, AGTR2, AHRR, AIFM2, AIG1, AKAP1, AKAP12, AKAP19, AKAP9, AKNA, AKR1C3, AKR1C8, ALCAM, ALDH18A1, ALDH1A2, ALDH1L1, ALDH2, ALDH9A1, ALG14, ALG6, ALG8, ALOX15, ALPK1, ALPL, ALX4, AMPH, ANGPT1, ANGPTL4, ANK1, ANK2, ANKLE1, ANKMY2, ANKRD11, ANKRD12, ANKRD17, ANKRD22, ANKRD26, ANKRD44, ANKRD6, ANKS1A, ANKS1B, ANO2, ANO3, ANO4, ANPEP, ANXA11, ANXA4, ANXA5, ANXA6, ANXA9, AP1S3, APBB1IP, APCDD1, APLP2, APOBEC3H, APOM, APTX, AQR, ARAP2, ARB2A, ARC, ARG1, ARHGAP10, ARHGAP11B, ARHGAP15, ARHGAP20, ARHGAP24, ARHGAP31, ARHGAP35, ARHGAP42, ARHGEF10, ARHGEF18, ARHGEF28, ARID1B, ARID3A, ARK2C, ARL15, ARL8B, ARMC9, ARMH4, ARNT2, ARSG, ARVCF, ASAP1, ASCC2, ASPA, ASTN2, ASXL3, ATCAY, ATE1, ATF6, ATF6B, ATF7, ATG5, ATL1, ATM, ATOH7, ATP10A, ATP10B, ATP11A, ATP13A4, ATP2B4, ATP6V0A4, ATP6V1B1, ATP6V1C2, ATP8A2, ATP8B1, ATP9A, ATRNL1, ATXN2, ATXN2L, AUH, AUP1, AVL9, B4GALNT3, BABAM1, BACH1, BACH2, BAG6, BAIAP2, BAIAP2L1, BANK1, BANP, BARX1, BARX2, BAZ1A, BAZ1B, BAZ2B, BBOX1, BBS9, BCAP29, BCAR1, BCAS1, BCAT1, BCL11A, BCL11B, BCR, BEND5, BEND7, BFSP2, BID, BIN1, BIN2, BLK, BLM, BLTP1, BMAL1, BMAL2, BMP5, BMP6, BMPER, BMPR1A, BNC2, BORCS7, BORCS8, BPIFA1, BPIFA3, BPIFC, BRAP, BRINP2, BRINP3, BRIP1, BSG, BSN, BTN2A1, BTN3A2, BTNL2, BTRC, C12orf42, C12orf75, C14orf132, C14orf39, C17orf78, C1QTNF7, C1orf159, C1orf174, C2, C22orf31, C2CD2, C6orf47, C6orf58, C8B, C8orf34, CA10, CAB39L, CABS1, CACNA1A, CACNA1C, CACNA1E, CACNA2D2, CACNA2D3, CACNA2D4, CACNB1, CACNB2, CACNB4, CACNG2, CADM1, CADM2, CADM3, CADPS, CADPS2, CALCR, CALD1, CALHM4, CALN1, CAMK1D, CAMK1G, CAMK2D, CAMK4, CAMKK1, CAMKMT, CAMTA1, CAPN14, CAPN7, CAPSL, CAPZB, CARD9, CARMIL1, CASP8, CASP8AP2, CASQ2, CAST, CASZ1, CAV2, CBX7, CCDC102A, CCDC146, CCDC148, CCDC3, CCDC33, CCDC38, CCDC62, CCDC63, CCDC69, CCDC81, CCDC83, CCDC91, CCHCR1, CCM2, CCND1, CCND3, CCNJL, CCR2, CCT2, CD160, CD163, CD163L1, CD200, CD226, CD247, CD276, CD2AP, CD3E, CD44, CD53, CD55, CD6, CD80, CDC37, CDC42, CDC42BPB, CDC42BPG, CDC42SE1, CDCA7L, CDH10, CDH12, CDH13, CDH15, CDH2, CDH26, CDH4, CDH5, CDH6, CDH8, CDH9, CDK10, CDK12, CDK14, CDK5RAP1, CDK8, CDKN2A, CDKN2B, CDYL, CEACAM20, CELA1, CELF2, CEMIP, CEMIP2, CENPP, CENPQ, CEP112, CEP152, CEP43, CEP89, CEP95, CERS6, CES1, CES5A, CETP, CFAP44, CFAP47, CFAP58, CFAP77, CFB, CFDP1, CFH, CFHR3, CFTR, CHD6, CHEK2, CHMP4C, CHN1, CHN2, CHRM2, CHRNA1, CHRNA3, CHRNA6, CHRNG, CHST11, CHST15, CHST3, CILK1, CILP, CILP2, CISD1, CKAP5, CKM, CLASP2, CLCA1, CLCN6, CLDN14, CLDN2, CLEC12B, CLEC16A, CLEC4M, CLINT1, CLPTM1L, CLSTN2, CLTCL1, CLU, CLVS1, CLYBL, CMIP, CMTM8, CMTR1, CNDP1, CNDP2, CNGB3, CNOT1, CNST, CNTN1, CNTN5, CNTN6, CNTNAP2, CNTNAP5, COG3, COG5, COL11A2, COL12A1, COL13A1, COL14A1, COL18A1, COL19A1, COL1A2, COL23A1, COL25A1, COL26A1, COL27A1, COL28A1, COL2A1, COL4A1, COL4A2, COL4A3, COL5A1, COL8A2, COL9A3, COLEC12, COMMD1, COMMD10, CORO7, COTL1, COX7B2, CPAMD8, CPB1, CPEB4, CPLX2, CPN1, CPNE4, CPNE7, CPQ, CPS1, CPT1A, CPVL, CR1, CRB1, CREB5, CRHR1, CRISPLD1, CRMP1, CRNKL1, CRP, CRX, CRYAA, CSF1R, CSGALNACT1, CSMD1, CSMD2, CSMD3, CSNK2A1, CSNK2A2, CSRP1, CSTA, CT83, CTDSPL, CTIF, CTLA4, CTNNA2, CTNNA3, CTNNBL1, CTNND2, CTU2, CUBN, CUL9, CUX1, CUX2, CWH43, CXADR, CXCL12, CYB5A, CYB5B, CYP1B1, CYP27C1, CYP2C8, CYP4F8, CYP7B1, CYRIB, CYTH1, DAAM1, DAB1, DAB2, DACH1, DAGLA, DARS1, DBN1, DBNDD1, DBNL, DCAKD, DCBLD1, DCC, DCDC1, DCDC2, DCHS1, DCHS2, DCLK1, DCLK2, DCLK3, DCP1B, DCST1, DCSTAMP, DCT, DCUN1D5, DDRGK1, DDX31, DDX39B, DEF8, DENND10, DENND1A, DENND1B, DENND2A, DENND3, DENND4A, DEPDC5, DGKB, DGKH, DGKQ, DHODH, DHRS3, DHX16, DIDO1, DIO1, DIP2C, DKK2, DKK3, DLC1, DLG2, DLGAP1, DMD, DMPK, DMRT1, DNAAF9, DNAH11, DNAH3, DNAH8, DNAH9, DNAJC16, DNAJC24, DNAJC6, DNASE2B, DNER, DNM3, DNMBP, DNTTIP1, DOCK1, DOCK2, DOCK3, DOCK4, DOCK5, DOCK8, DOK6, DOT1L, DPF3, DPP10, DPY30, DPYSL2, DRAM1, DRD2, DRGX, DROSHA, DSCAM, DSCAML1, DSE, DTHD1, DTNB, DTWD2, DTX4, DUS4L, DUSP14, DUSP16, DUXA, DYNC1I1, DYNC2H1, DYSF, DZANK1, E2F1, E2F3, EBF1, EBF4, ECI2, ECM2, EEPD1, EFCAB11, EFCAB14, EFCAB6, EFEMP1, EFHC2, EHMT1, EHMT2, EIF2AK1, EIF2B3, EIF2S1, EIF3A, EIF3K, EIF3L, EIF4G1, ELAVL4, ELF1, ELL, ELMO1, ELP1, EMC8, EML2, EML6, ENAH, ENPEP, EPHX1, EPO, EPSTI1, ERAP2, ERBB3, ERBB4, ERC2, ERCC4, ERCC5, ERG, ERGIC1, ERICH1, ERICH3, ERO1A, ERO1B, ERP44, ESPL1, ESR1, ESRRG, ETFB, ETV6, EVA1C, EXOC1, EXOC4, EXOSC2, EXT1, EYA1, EYA2, EYA4, EYS, F13A1, F2, FA2H, FAM110B, FAM124B, FAM133A, FAM135B, FAM13A, FAM149A, FAM217A, FAM234A, FAM3C, FAM53B, FANCA, FARP1, FARS2, FARSA, FAS, FASTKD2, FAT1, FAT3, FBLIM1, FBLN1, FBLN2, FBXL17, FBXL20, FBXO11, FBXO15, FBXO21, FBXO38, FBXO42, FBXW11, FCGR2A, FDFT1, FECH, FEN1, FER, FERRY3, FGD6, FGF12, FGF14, FGG, FGGY, FHIT, FHOD3, FKBP6, FKTN, FLACC1, FLOT1, FLT1, FMN1, FMN2, FMNL2, FN1, FNBP1L, FNDC3B, FNDC8, FOCAD, FOLR1, FOS, FOXK1, FOXN3, FOXO3, FOXP1, FRA10AC1, FREM1, FREM2, FRMD3, FRMD6, FRMD7, FRMPD4, FRY, FSTL4, FTO, FUBP3, FUT2, FUT7, FXN, FXYD1, FXYD3, FYB1, G6PD, GABBR2, GABRB1, GABRB2, GABRB3, GABRG3, GABRP, GABRR2, GADL1, GAL, GALNT10, GALNT13, GALNT14, GALNT17, GALNT18, GALNT5, GALNTL5, GALNTL6, GALP, GARIN2, GAS7, GATA3, GATAD2A, GBE1, GCKR, GDF5, GEMIN7, GET1, GFAP, GFOD1, GFRA1, GGT1, GIGYF1, GJB2, GK, GLI2, GLIPR2, GLIS2, GLIS3, GLT1D1, GLT8D1, GMDS, GNA12, GNA14, GNA15, GNAI1, GNAO1, GNAS, GNG4, GNG7, GNL3, GNPTAB, GOLGA1, GOLGA3, GP1BA, GPA33, GPANK1, GPATCH2, GPC6, GPLD1, GPM6A, GPR137C, GPR156, GPR158, GPR160, GPR176, GPR183, GPR19, GPR35, GPR37, GPR39, GPR65, GPR88, GPSM3, GRAMD1B, GRB10, GREB1, GRID1, GRID2, GRIN2A, GRIN2B, GRK4, GRK5, GRK6, GRM1, GRM4, GRM5, GRM7, GRM8, GRXCR1, GSAP, GSDMB, GSDME, GSG1, GSTA4, GTF2H1, GTF2H4, GUCY1A1, GUCY1A2, GYPC, HAL, HAO1, HAPLN1, HAUS1, HBA1, HBB, HBG1, HBZ, HDAC4, HDAC9, HEPHL1, HERC2, HFE, HHLA2, HIBCH, HIC2, HIF1AN, HIP1, HIRA, HIVEP1, HIVEP3, HK2, HKDC1, HLA-B, HLA-C, HLA-DPA1, HLA-DPB1, HLA-DQA2, HLA-DQB1, HLA-DQB2, HLA-DRA, HLA-DRB1, HLTF, HMCN1, HMCN2, HNF1A, HNF4G, HORMAD2, HOXC4, HPR, HPSE2, HS3ST3A1, HS6ST3, HSD11B1, HSD17B12, HSD17B8, HSDL2, HSF2, HSPA14, HSPA1B, HSPA1L, HSPB8, HSPE1-MOB4, HTR1E, HTR7, HTT, HYCC1, HYDIN, IBSP, ICA1, ICAM3, ICAM5, IDO2, IDUA, IFIT1B, IFNGR1, IFNL3, IFRD1, IFT80, IGF2BP1, IGF2R, IGLL1, IGSF21, IKZF2, IKZF3, IL10, IL10RB, IL12B, IL12RB2, IL13, IL17F, IL17RA, IL17RC, IL17RD, IL17REL, IL18, IL18R1, IL1RAP, IL21R, IL23R, IL27, IL2RB, IL33, IL33R, IL36B, IL40, IL5RA, IL7R, ILDR1, ILF2, ILF3, ILRUN, IMPG2, INAVA, INO80, INPP4B, INPP5B, INSIG2, INTS11, INTS13, INTS2, IP6K3, IPCEF1, IPO11, IPO8, IQGAP2, IRAG1, IRAG2, IRAK3, IRAK4, IREB2, IRF5, IRS1, ISM1, ITCH, ITFG1, ITGA3, ITGA4, ITGA8, ITGA9, ITGAM, ITGAX, ITGB8, ITIH1, ITIH3, ITIH5, ITPA, ITPK1, ITPKB, ITPR1, ITPR3, ITPRID1, ITPRID2, IVD, IZUMO1, JAKMIP1, JAKMIP3, JAML, JAZF1, JPH1, JPH3, KANK1, KANSL1L, KAT2B, KAZN, KBTBD12, KCNAB1, KCNAB2, KCNB1, KCNB2, KCND3, KCNG2, KCNH1, KCNH8, KCNIP1, KCNIP4, KCNJ6, KCNK10, KCNK12, KCNK2, KCNK5, KCNMA1, KCNMB3, KCNN3, KCNQ1, KCNQ3, KCNQ4, KCNQ5, KCNT2, KCTD10, KCTD16, KDM1A, KHDRBS2, KIAA0040, KIAA1217, KIAA1549L, KIAA1958, KIF13B, KIF16B, KIF1B, KIF20B, KIF26B, KIF7, KIFC3, KIRREL1, KIRREL3, KITLG, KIZ, KLF12, KLF5, KLHL22, KLHL32, KLHL33, KLHL7, KMT5C, KRT1, KRT33A, KSR2, KYNU, L3MBTL4, LACTB2, LAMA1, LAMA2, LAMB1, LARGE1, LARGE2, LARS2, LBX1, LCOR, LDB2, LDLRAD4, LEF1, LEKR1, LEMD2, LEPROTL1, LGALS13, LGR4, LHFPL2, LHFPL3, LHFPL5, LHFPL6, LHX6, LILRB4, LIMCH1, LIMS1, LIN28A, LIN7C, LINGO2, LIPC, LLGL1, LMBRD2, LMNTD1, LMTK1, LNX1, LNX2, LOXHD1, LOXL1, LPAR1, LPIN2, LRIG1, LRP1, LRP1B, LRP2, LRP5, LRPAP1, LRRC20, LRRC31, LRRC34, LRRC7, LRRIQ4, LRRK2, LSM11, LSM4, LSP1, LST1, LTA, LTA4H, LTBP1, LTBP2, LTC4S, LTF, LUC7L, LUZP1, LY6D, LY6G5B, LY6G6C, LY6K, LYN, LZTR1, LZTS2, MACF1, MAD1L1, MAGI1, MAGI2, MAGI3, MAGOH, MAK, MAML1, MAML2, MAMLD1, MAN2B2, MAOA, MAP2K5, MAP3K5, MAP3K8, MAP4K4, MAPK10, MAPK4, MAPKAP1, MAPT, MARK4, MAST3, MATN2, MBTPS2, MC1R, MCAT, MCC, MCF2L, MCHR2, MCM3AP, MCPH1, MCTP1, MCTP2, MDGA2, ME2, MEAF6, MECOM, MED13, MED24, MED27, MEF2C, MEF2D, MEGF11, MEOX2, MERTK, METTL24, MEX3C, MFHAS1, MFN2, MGST2, MGST3, MIA2, MIA3, MICAL2, MICAL3, MIMS1, MINDY4, MIS18BP1, MITF, MKKS, MKX, MLLT3, MLX, MME, MMP17, MMS22L, MN1, MOB3B, MOB4, MOGAT1, MORC1, MPP4, MPP7, MPPED2, MPRIP, MRAS, MRPL37, MRPL4, MRPL43, MRPL47, MRPL48, MRRF, MS4A6A, MSH2, MSH3, MSH5, MSI2, MSRA, MSRB3, MST1, MTCL1, MTDH, MTG1, MTHFS, MTMR3, MTURN, MTUS1, MTUS2, MTX1, MUC16, MUC21, MUC22, MUCL3, MUSK, MVB12A, MVB12B, MX2, MXI1, MXRA7, MYB, MYEF2, MYH14, MYH6, MYH7B, MYH9, MYLK, MYLK4, MYNN, MYO15A, MYO16, MYO19, MYO1D, MYO3B, MYO5A, MYO5B, MYOF, MYOM2, MYPN, MYT1, NAA60, NACA2, NACC2, NALCN, NALF1, NAP1L4, NAT8, NAV2, NAV3, NBAS, NCAM2, NCAPH2, NCK2, NCKAP5, NCOA6, NCR3, NDC80, NDFIP1, NDP, NDST1, NDST4, NDUFB10, NDUFB6, NDUFB9, NEDD4, NEDD4L, NEDD9, NEGR1, NELL1, NELL2, NETO1, NF1, NFASC, NFATC2, NFIB, NFIC, NFKB1, NFKBIL1, NFRKB, NGF, NHS, NIBAN1, NID1, NIN, NIPAL4, NKAIN2, NKX2-3, NKX2-6, NLGN1, NLGN4X, NLRC4, NLRC5, NLRP1, NLRP11, NLRP13, NMNAT2, NOD2, NOL4, NOS1, NOX4, NPAS2, NPLOC4, NPRL3, NPSR1, NR3C2, NR5A2, NRG3, NRIP1, NRP1, NRXN2, NSD1, NSF, NSRP1, NT5DC1, NTM, NTMT1, NTN1, NTNG2, NTRK2, NTRK3, NUDCD1, NUDT17, NUDT8, NUFIP1, NUGGC, NUP205, NUP210, NUP35, NUP58, NUP62, NVL, NWD2, NXPE1, NXPE4, NXPH1, NXPH2, OARD1, OAS3, OBP2A, OLA1, OLFM3, ONECUT3, OPCML, OPRM1, OPTN, OR10J1, OR12D3, OR2L13, OR51B2, OR51B5, OR51B6, OR51E2, OR51F1, OR51I1, OR52I2, OR8A1, OR9Q1, OSBP2, OSBPL10, OSBPL1A, OSBPL2, OSBPL3, OSBPL5, OSBPL8, OSGIN1, OSMR, OSTM1, OTOG, OTOGL, OTUD3, P2RY12, P2RY2, PAG1, PALD1, PALM2AKAP2, PANK1, PANX1, PAPPA, PAPSS1, PARD3, PARD3B, PARP1, PARVA, PATJ, PAX5, PAX8, PAX9, PBX1, PBX2, PCCA, PCDH11X, PCDH7, PCDH9, PCIF1, PCM1, PCMTD1, PCNP, PCNT, PCSK2, PCSK5, PCSK6, PDE10A, PDE11A, PDE1A, PDE1C, PDE3A, PDE4A, PDE4B, PDE4D, PDE6C, PDE6D, PDE7A, PDE7B, PDE8A, PDGFD, PDILT, PDSS1, PDXDC1, PDZRN3, PDZRN4, PEBP4, PELI2, PEX14, PEX5L, PGBD1, PGLYRP3, PGR, PHACTR1, PHACTR3, PHF2, PHF20, PHRF1, PIAS2, PIEZO2, PIGN, PIGQ, PIGU, PIK3CB, PIK3CG, PIP5K1B, PITPNC1, PITRM1, PIWIL4, PKD2, PKD2L1, PKHD1, PKIA, PKNOX2, PLA2G3, PLA2G4A, PLA2G4C, PLA2G4F, PLA2G6, PLAGL1, PLB1, PLCB1, PLCE1, PLCG2, PLCL1, PLCXD3, PLEKHA7, PLEKHD1, PLEKHG1, PLEKHM1, PLEKHM3, PLK3, PLOD1, PLPPR1, PLS1, PLS3, PLXDC2, PLXNA2, PLXNA4, PMEPA1, PNKD, PNO1, PNPLA3, PNPLA5, PNPLA6, POC1B, PODXL, POLI, POLQ, POLR1D, POLR1H, POLR3C, POP4, POPDC1, POU2F3, POU5F1, PPA2, PPAN, PPARA, PPARD, PPARGC1A, PPCDC, PPFIBP1, PPFIBP2, PPHLN1, PPIL2, PPM1H, PPP1R12B, PPP1R18, PPP2R2B, PPP2R2C, PPT1, PRAMEF12, PRB2, PRDM10, PRDM11, PRDM14, PRDM15, PRDM7, PREX1, PREX2, PRICKLE2, PRIM2, PRKAA1, PRKAG2, PRKAR2B, PRKCA, PRKCB, PRKCH, PRKCQ, PRKN, PRL, PRMT1, PRMT7, PRMT8, PRNP, PROM1, PRPF18, PRR16, PRR5, PRR5L, PRRC2A, PRUNE1, PSAT1, PSCA, PSMB4, PSMD3, PSORS1C1, PSORS1C2, PTCH2, PTCHD1, PTGES, PTGIR, PTHLH, PTK7, PTPDC1, PTPN14, PTPN21, PTPRC, PTPRD, PTPRE, PTPRJ, PTPRM, PTPRN2, PTPRR, PTPRS, PTPRT, PUM1, PUS10, PVALEF, PXDNL, PXK, PXMP4, PYGL, PYROXD2, QSER1, QTGAL, R3HDM1, RAB14, RAB3C, RAB40C, RAB5A, RABGAP1L, RAC2, RAD1, RAD21, RAD51B, RAI14, RALY, RAMP1, RANBP17, RANBP3L, RAP1GAP2, RARB, RARRES1, RARS1, RASAL2, RASGEF1C, RASGRF1, RASGRF2, RASGRP3, RASL10B, RASSF5, RAVER1, RBFOX1, RBFOX2, RBL2, RBM26, RBP1, RCAN2, RCL1, RDH5, RECQL, RELA, RELN, REPS2, RFC2, RFT1, RFTN1, RFX3, RGS14, RGS5, RGS6, RHBDL1, RHD, RHOG, RHPN2, RIIAD1, RIMBP2, RIMS1, RIN3, RIPK4, RIT2, RMDN2, RNF149, RNF150, RNF152, RNF181, RNF182, RNF212, RNF220, RNF39, RNF43, RNF5, RNF7, RNGTT, RNLS, ROBO1, ROBO2, ROR1, ROR2, RORA, RORB, RORC, RPA3, RPE65, RPRD2, RPS11, RPS6KA2, RPS6KA5, RPTOR, RRM1, RSPH1, RSPH14, RSPH4A, RSPO2, RSRP1, RSU1, RTEL1, RTF2, RTP3, RUBCN, RUNDC3B, RUNX1T1, RUNX2, RWDD1, RXFP2, RYR3, S1PR2, SAMD12, SAMD14, SAMD4A, SAMD9L, SAMM50, SAR1A, SARNP, SASH1, SATB1, SBF1, SBF2, SCAI, SCAND3, SCAPER, SCD5, SCFD2, SCG3, SCGB1A1, SCGB1D2, SCHIP1, SCML4, SCN1A, SCN7A, SCN8A, SCTR, SDC2, SDK1, SDK2, SEC13, SEC23A, SELENOW, SEMA3A, SEMA3C, SEMA3E, SEMA4G, SEMA5A, SEMA6B, SEMA7A, SENP6, SERAC1, SERGEF, SERPINA1, SERPINB5, SERPINE3, SERPING1, SEZ6L2, SF3B1, SFMBT1, SFSWAP, SFTA2, SFTPD, SGCZ, SGIP1, SGK1, SGSM1, SH3BP5, SH3GL2, SH3TC1, SHANK2, SHC4, SHISA6, SHISA9, SHISAL1, SHKBP1, SHQ1, SHROOM3, SIPA1L1, SIPA1L3, SIRT4, SIX6, SKAP1, SKIC2, SKIL, SLAIN2, SLC10A7, SLC12A8, SLC12A9, SLC13A1, SLC13A3, SLC14A1, SLC14A2, SLC15A1, SLC15A4, SLC17A3, SLC17A5, SLC17A8, SLC19A3, SLC1A2, SLC1A3, SLC22A1, SLC22A12, SLC22A2, SLC22A3, SLC24A2, SLC24A3, SLC24A5, SLC25A37, SLC25A43, SLC26A3, SLC26A9, SLC28A1, SLC29A3, SLC2A13, SLC2A9, SLC30A6, SLC30A8, SLC34A1, SLC35F1, SLC35F3, SLC35F4, SLC36A4, SLC38A7, SLC39A1, SLC39A10, SLC39A11, SLC39A8, SLC44A4, SLC45A2, SLC47A1, SLC4A5, SLC5A11, SLC5A12, SLC67A1, SLC6A13, SLC6A19, SLC6A20, SLC6A3, SLC6A5, SLC7A8, SLC8A1, SLC8A3, SLC9A1, SLC9A4, SLC9A9, SLCO1B1, SLCO5A1, SLF2, SLIT2, SLIT3, SLX4, SMAD1, SMAD3, SMAD7, SMAP2, SMARCA2, SMARCA4, SMG6, SMIM8, SMOC1, SMOC2, SMTN, SMU1, SMURF2, SMYD2, SMYD3, SNAP47, SNCA, SND1, SNRNP48, SNRPC, SNRPD3, SNTB1, SNTG1, SNX13, SNX24, SNX27, SNX29, SNX6, SNX9, SOAT1, SOD2, SORBS1, SORBS2, SORCS2, SORL1, SOX17, SOX5, SOX6, SPAG16, SPARCL1, SPAST, SPATA13, SPATA2L, SPATA31E1, SPATA33, SPATA6L, SPATS2L, SPEF2, SPHKAP, SPINK8, SPIRE1, SPOCK3, SPON1, SPRED3, SPSB1, SPSB4, SPTA1, SPTBN4, SPTBN5, SQOR, SRBD1, SRCIN1, SRD5A2, SRGAP1, SRP72, SRPK1, SRRM4, ST18, ST6GALNAC3, ST8SIA6, STAMBPL1, STARD13, STARD3NL, STAT3, STAT4, STAT5B, STIM1, STIMATE-MUSTN1, STK10, STK11, STK24, STK26, STK3, STK31, STK32B, STK32C, STK36, STK38L, STK39, STK4, STK40, STMN2, STON2, STOX2, STPG2, SUGCT, SULF2, SULT1B1, SULT4A1, SUMF2, SURF4, SUV39H2, SV2B, SV2C, SVEP1, SVIL, SWAP70, SYCE3, SYNDIG1, SYNE1, SYNJ2, SYNJ2BP, SYNPO, SYT1, SYT14, SYT17, SYT9, TAB2, TACC1, TACC2, TACC3, TAF15, TAF1B, TAF3, TAF4, TAF5L, TAFA1, TAFA2, TAFA5, TAP2, TBC1D1, TBC1D21, TBC1D22A, TBC1D26, TBC1D2B, TBC1D31, TBC1D5, TBC1D9, TBCA, TBCEL, TBCK, TBX10, TBX2, TBX21, TBXAS1, TCERG1, TCF19, TCF25, TCF4, TCF7L1, TCF7L2, TCP11, TDO2, TECRL, TECTB, TEKTL1, TENM1, TENM2, TENM4, TERT, TESK2, TESMIN, TESPA1, TET2, TEX12, TEX36, TFAP2B, TFAP2D, TFB1M, TFDP2, TFF1, TFR2, TGFB1, TGFB2, TGFBR2, TGFBR3, THADA, THBD, THRB, THSD7A, THSD7B, TIAM1, TIAM2, TICRR, TIMELESS, TIMM21, TIMM23, TIMP2, TIMP3, TIPARP, TJP2, TLE4, TLL1, TLR1, TLR10, TM7SF2, TM9SF4, TMC1, TMC2, TMEM108, TMEM131L, TMEM132C, TMEM132D, TMEM183A, TMEM201, TMEM213, TMEM233, TMEM254, TMEM258, TMEM263, TMEM51, TMEM79, TMEM87A, TMOD1, TMPO, TMPRSS15, TMPRSS4, TMPRSS6, TMTC2, TNFAIP3, TNFRSF11A, TNFRSF11B, TNFRSF13B, TNFRSF19, TNFSF11, TNFSF15, TNIK, TNIP1, TNKS, TNNT2, TNNT3, TNPO3, TNR, TNS1, TNXB, TOGARAM1, TOMM40, TOPAZ1, TOX2, TP73, TPO, TPPP, TRAPPC11, TRAPPC3, TRDMT1, TRDN, TREM1, TRIM10, TRIM31, TRIM39, TRIM41, TRMT9B, TRPM3, TRPM8, TRPS1, TSBP1, TSLIG3B, TSPAN11, TSPAN14, TSPAN15, TSPAN18, TSPAN9, TSPEAR, TSPYL5, TTC3, TTC7A, TTC7B, TTLL11, TUBD1, TUBGCP3, TUSC3, TXNRD2, TYK2, TYR, TYRO3, UBA6, UBASH3B, UBE2D2, UBE2E2, UBE2J1, UBE2L3, UBE2Q2, UBE2V1, UBE3C, UBE4B, UBQLNL, UBXN10, UBXN11, UBXN4, UCK2, UGGT2, UGT1A10, UGT2B7, UGT3A2, UHRF1, ULK4, UMODL1, UNC5C, UNC5D, UPB1, UQCC1, UQCC2, URI1, UROC1, USF3, USP14, USP3, USP40, USP43, USP47, USP8, UST, UTP25, UTRN, UTS2B, VANGL1, VARS2, VASH2, VAT1L, VAX2, VDR, VEZT, VIT, VLDLR, VMP1, VOPP1, VPS13B, VPS37A, VRK3, VSTM2A, VWA7, VWA8, WAPL, WASL, WDFY3, WDFY4, WDPCP, WDR12, WDR20, WDR25, WDR33, WDR37, WDR72, WDR82, WHR1, WIPF1, WNK2, WNT16, WNT3, WNT3A, WNT4, WSCD2, WWC1, WWOX, WWP2, XIRP2, XKR4, XKR6, XKR9, XPO7, XRN1, XYLT1, YBX3, YDJC, YEATS2, YES1, ZBP1, ZBTB11, ZBTB20, ZBTB38, ZBTB46, ZBTB7C, ZC3H3, ZC3HAV1, ZDHHC17, ZDHHC19, ZDHHC6, ZFAT, ZFHX3, ZFP90, ZFP91, ZFPM2, ZFYVE28, ZGPAT, ZHX2, ZKSCAN3, ZMAT4, ZMIZ1, ZMYND11, ZNF112, ZNF165, ZNF207, ZNF229, ZNF276, ZNF282, ZNF300, ZNF311, ZNF318, ZNF366, ZNF385B, ZNF396, ZNF407, ZNF423, ZNF468, ZNF488, ZNF516, ZNF521, ZNF555, ZNF607, ZNF608, ZNF652, ZNF667, ZNF697, ZNF704, ZNF784, ZNF789, ZNF83, ZNF831, ZRANB3, ZSCAN12, ZSCAN26, ZSWIM3, ZWINT
